Paper: PMC12631394
Source: Rummagene, which extracts columns of genes from supplementary tables. Genes are given as human symbols even where the study used another organism, and not in the table's order.

Column: fimmu-16-1653350.nxml-Table_2-Antigen
Genes (5): IL3RA, CD7, CD19, KLRK1, FLT3
